Paper: PMC13656016
Source: Rummagene, which extracts columns of genes from supplementary tables. Genes are given as human symbols even where the study used another organism, and not in the table's order.

Column: v1.xml-Table_1-Unnamed_1; v2.xml-Table_1-Unnamed_1
Genes (7): C2, C3, C4A, C5, C6, C7, C9

Column: SC-OLF-D6SC06421C-s001.pdf-0-Cat; SC-017-D6SC06421C-s001.pdf-0-Cat
Genes (10): C12orf57, C2, C3, C4A, C5, C6, C7, C9, PLAC8, SUPT20H
